Paper: PMC10362567
Source: Rummagene, which extracts columns of genes from supplementary tables. Genes are given as human symbols even where the study used another organism, and not in the table's order.

Column: 12964_2023_1200_MOESM2_ESM.doc-1-Common_synonyms
Caption: of patients in the training cohort and validation cohort are shown in Additional file **2**  Additional file 2: Table S1. Clinicopathologic variables of HCC patients in the training cohort and validation cohort. Table S2. The primers of gene used for qRT-PCR. Table S3. Antibodies used in this study. Table S4. The Cox proportional hazard regression analyses for disease-free survival (DFS) and overall survival (OS) in the training cohort. Table S5. The Cox proportional hazard regression analyses for disease-free survival (DFS) and overall survival (OS) in the validation cohort. Table S6. A list of the secreted proteins differentially expressed by HCC cells with different metastatic potential
Genes (12): BMP1, HGF, VEGFA, SPP1, PDGFD, TGFB1, EGFR, ITGB3, POSTN, IGF2, ITGAV, GAPDH

Column: 12964_2023_1200_MOESM2_ESM.doc-5-Unnamed_0
Genes (8): POSTN, TGFB1, SPP1, VEGFA, PDGFD, BMP1, IGF2, HGF
